Paper: PMC12904063
Source: Rummagene, which extracts columns of genes from supplementary tables. Genes are given as human symbols even where the study used another organism, and not in the table's order.

Column: ADVS-13-e21671-s001.pdf-4-Index
Genes (9): HDAC10, HDAC11, HDAC2, HDAC3, HDAC4, HDAC5, HDAC6, HDAC8, HDAC9
